Paper: PMC2771946
Gene lists read by software from the paper's tables and supplementary files (Rummagene). Names were converted to human gene symbols, whatever the organism studied; row order is not kept.

Column: v1.xml-Table_1-Gene_Name
Genes (23): ELF1 ZNF207 ARNT YBX1 EDF1 PA2G4 ENO1 MEF2D TRIM28 HMGB2 MAX CREB1 HMGA1 NME2 YBX3 HCFC1 FUBP1 CNBP STAT3 SUPT6H TARDBP HCLS1 HNRNPAB

Column: v1.xml-Table_2-Gene_Name
Genes (25): SUPT16H PARP1 LIG1 VCP MCM7 DDB1 APEX1 RBM14 PRKDC HMGB2 XRCC6 SMC1A RUVBL2 UPF1 PCNA SOD1 NONO XRCC5 RAD23B MMS19 SFPQ TP53BP1 SMC3 HMGB1 TOP2A
